Paper: PMC7581528
Source: Rummagene, which extracts columns of genes from supplementary tables. Genes are given as human symbols even where the study used another organism, and not in the table's order.

Column: 41419_2020_3115_MOESM13_ESM.docx-0-Protein
Caption: Supplementary Table 5
Genes (10): BCL11B, CD24, CDK2, G6PC1, GAPDH, KRT8, MYC, SOX2, TP53, TP73
